Paper: PMC9741991
Gene lists read by software from the paper's tables and supplementary files (Rummagene). Names were converted to human gene symbols, whatever the organism studied; row order is not kept.

Column: CAM4-11-4673-s001.docx-7-Transcription_factor
Caption: The clinicopathological characteristics of the patients in the TCGA cohort are presented in Table **S1**  Table S1 Table S2 Table S3 Table S4 Table S5 Table S6  Click here for additional data file
Genes (10): BCL6B ELK3 FOSL1 FOXD1 HIF1A MEOX1 NR3C1 PPARG SMAD3 ZNF469
